Paper: PMC8036027
Gene lists read by software from the paper's tables and supplementary files (Rummagene). Names were converted to human gene symbols, whatever the organism studied; row order is not kept.

Column: medi-100-e24118.nxml--mRNA
Caption: was used to select the optimal eight mRNAs as independent remarkable prognostic factors (Table **2**)  Eight mRNAs selected as prognosis-associated factors in osteosarcomaUGT3A2SAXO2PLEKHG1DSCR8MYL1TMEM125GAGE1SCN1A
Genes (7): GAGE1, MYL1, PLEKHG1, SAXO2, SCN1A, TMEM125, UGT3A2
